Paper: PMC9292932
Gene lists read by software from the paper's tables and supplementary files (Rummagene). Names were converted to human gene symbols, whatever the organism studied; row order is not kept.

Column: BJH-195-95.nxml--Antigen
Genes (9): KIT, NCAM1, CD19, CD28, CD44, CD27, CD200, NES, CD81
